Paper: PMC3901407 (part 3 of 5)
Gene lists read by software from the paper's tables and supplementary files (Rummagene). Names were converted to human gene symbols, whatever the organism studied; row order is not kept.

Column: NIHMS539026-supplement-2.xls-ramos_2-HD-symbol
Caption: 550 of which were quantified for all the three LDEs (Supplementary Fig. 1 and **Supplementary Table 1**)
Genes (1497): NEDD1, MLH1, NCSTN, RARS1, SPART, RAB14, ADAM22, CDK5RAP2, CX3CR1, CCN2, ALDH2, WASHC4, AIP, HDAC8, NT5C3A, STAT1, LRRC8B, PSAT1, DESI1, MIF4GD, KPNA2, PCSK5, GALK1, WIF1, DPYSL2, ZNF541, EIF5B, MGMT, HSD17B10, RNH1, FRAS1, ITGB1BP1, SOHLH1, PPIP5K2, ANKRD50, NONO, PPAT, ITGAE, TSPAN33, RFTN1, GIMAP6, CASZ1, HCFC1, RPUSD2, MRPS18B, ZNF544, TM4SF5, AMIGO1, PPM1B, MCOLN3, NPEPPS, LMAN1L, PQBP1, LARS2, ATP5F1A, RPL3L, TIMELESS, SLC6A11, FBLN1, UBA52, FLNA, ZP4, ATP12A, ZMYM2, UCHL3, HPRT1, TUBA1A, SH3BP5, PSMC2, ASAP3, U2AF2, NUTF2, CPOX, DNAH14, TBCB, RAC3, SNTB2, CBLN2, IMPG2, GGA2, ARHGEF6, TMPRSS13, ZNF300, PAXX, RGP1, STAB1, CPSF6, ABCA13, MDN1, RNF17, ATXN10, CYFIP2, DARS2, PCID2, PCK2, SLC2A9, PKM, SF3B3, SNAPIN, STAP1, IGFBPL1, EIF3D, ACTR1A, GRIK4, TNKS2, ANKRD17, ENTPD5, EEF2KMT, DNAH12, ASIC4, RPS16, CAD, PID1, RPS23, TET1, GPR15, SMG9, FAM3C, CD163, SLC8A3, RTN4R, CCKBR, DLL4, TFPI, UBAP2, YWHAH, SLC44A4, FBN2, KDM2B, PRKDC, FAM111B, RPS15A, BPIFA2, PSMD9, NAA10, OSCAR, SDHAF3, HYAL2, NELL1, EIF2B4, MRPL3, LAMA3, ZNRD2, SPATA31H1, LPA, ZNHIT6, RANGAP1, LIMS2, TSGA13, IDO1, TERF2, RNF26, RNF214, SPEN, RANBP1, DDX5, CHD4, KRTAP4-3, LARP1, TEX15, HSP90AB1, C10orf88, PARG, XPO1, ZNF18, TOMM40, ATP6V1A, MOB4, LAGE3, ATP4A, OR4C11, HMGCS1, PIK3CB, EGLN1, KRTAP10-9, TXNDC5, PBK, VCPIP1, ARAF, RAB6C, XPO5, PCLAF, SLC2A13, ITGB4, LAP3, RPL18, ANAPC11, CAPNS1, PRRC2B, GABRQ, UNC5A, PYCR3, THADA, NMD3, MAPKBP1, IAH1, ZWINT, RPL24, TSR2, BIN3, APC2, PDCD2L, SEC13, AUP1, SMC2, GSDME, NSUN6, HNRNPM, TLR7, WDR17, ARMC2, TXNL1, ACSL1, XYLB, SPEG, SHANK2, SIN3B, MIF, NLRP14, HMGCR, DZANK1, WDR7, GAMT, AHNAK2, UBE2J1, ZFHX3, FBN1, ARL2BP, RNPEPL1, SHB, SEC16A, MCTS1, SAFB2, NHLRC2, PSMD1, ADPRM, PITPNB, ZMYM1, HIPK3, LRRC42, LANCL2, UBR4, PDS5A, UBE2L3, GLIS1, RFC3, MUC13, EMP2, ADRM1, EEF1A2, SEPTIN7, FASN, BIRC6, DGLUCY, CHD1L, PFKP, NCK1, SUSD4, MEPCE, DRAXIN, MARCHF3, ATP5F1C, NUDCD1, DUSP12, BCL2L14, TK1, TNRC6A, AGTR2, TTLL12, PAFAH2, FZD6, RPS12, OR10G8, OTOGL, ASPSCR1, CHAC2, ACTR3B, ACBD3, MSH2, PLAA, FBXO11, SAP30, GMPS, HDAC7, GMPPB, GAPVD1, PCM1, DOCK6, POLR3E, ARF1, PRDX1, ADD1, CDCP2, CORIN, LSM6, BTN1A1, SNU13, ERCC1, METAP1, CHRM1, HNRNPH2, UHMK1, SAMD5, CAMK1D, TRAFD1, PSME3, MVD, ARF6, MATN2, EDC3, RNF14, RPS28, LYPLAL1, HYCC1, DLD, DCT, UBE4A, SNX1, ARHGAP45, DNM1L, FCRL5, HACL1, GNAS, MTHFD1L, RASSF2, DCXR, NOTCH1, LYRM7, HSP90AA1, PRDX3, PXDN, RGCC, PTBP1, ADISSP, RPS3A, TUBA8, FADD, YWHAQ, MAP2K1, INTS13, DECR1, OR1J1, UCHL5, IGF2R, TYK2, TMTC2, TNFRSF10C, LOXL2, PRPS2, TBC1D5, TIPRL, KRT81, DIS3, MIPEP, ASMTL, PRAMEF2, HSPD1, GRIA1, TARDBP, CD93, ALDH9A1, PFKM, SERPINB2, F2, NID2, RTN4RL2, LRP1B, DCAF12L1, DPT, SNAI2, ZNF765, PRKAR2B, RTCA, TXNDC17, PTPRM, TYMS, EXOSC1, PPA1, CTSZ, STK24, MUC17, OR6A2, MTHFD1, MIER1, FOLR1, PSMD7, TAAR5, BCAR3, ASB11, MRPS5, LTK, UBR7, PALM2AKAP2, ATP5PO, SLC25A5, SLIT3, GNAI2, CRTC2, TECTA, TRIM43, GRSF1, GPR137C, HDHD5, AP4E1, ADAM21, IKZF3, PFKFB2, MUC6, SEPTIN9, DISP2, KCNQ4, NUP133, CHKA, PCBP2, BTF3, PRMT1, PIAS3, FRMD1, DFFA, GSTZ1, SDR16C5, ISCA2, RPL34, H3C14, SAAL1, GRHPR, NUMA1, CNTNAP2, OSBPL11, RABIF, LSM7, CSTF2T, NUP50, ABCE1, FANCG, HNRNPL, PGAM1, SDR39U1, PTGES3, ADAMTS1, TRIM28, GRAP, PHGDH, RAP1GDS1, PTPRS, SIDT2, RPA2, FBN3, FBLN2, RECQL, TNPO3, RCSD1, IGFL4, ATIC, EGFLAM, ELP6, SQSTM1, CSNK1G3, SNTB1, INSM1, DLGAP5, WNK1, ACLY, TAF7L, AHSA1, TUFM, DNAH10, SP1, CFL1, ITPA, MYH15, RPL30, DDX39A, EIF3B, WDR77, ANKFN1, ERVW-1, BRAT1, NAIP, VBP1, DET1, CRLF3, NCAPH, ZNF577, KRT79, CYRIB, CARS1, BST1, GSDMD, AGRN, EZR, ZBED5, GGNBP2, THAP11, LDHB, DNASE2B, HNRNPU, HSPH1, EEF1A1, SHOC2, ATG7, ZEB1, WDHD1, HSPBP1, EEFSEC, MUC2, RPL37, ECHS1, TBC1D8B, KYAT3, NASP, CEP85L, ANKRD54, ARPC1B, ZNF304, MYCBP2, ACTR3, SF3B5, TXN, SLC38A1, PRDX4, ANAPC7, MEGF6, ABTB1, MAT2A, ETS1, TARBP1, EIF4ENIF1, MPI, ADAM9, SSBP2, PDCD6IP, BCKDHA, CEBPB, CIAO1, YTHDC2, NUP205, COMT, TRNT1, DAXX, HNRNPH1, PITHD1, PELI1, DNM2, IARS1, ELAC2, PSMG1, ADAMTS20, VIPR1, TMCO4, JAKMIP3, PPM1G, TKT, SCUBE2, ZNF487, DSTN, RTRAF, BTLA, ILKAP, TMEM120B, PPP2R1A, USP5, TBC1D4, PAICS, TOR1B, NFKB1, CHFR, PPIA, MTAP, PRSS35, SNRPF, KPNA3, JADE2, EIF4E, ST7, VWCE, KPNB1, CSNK2A2, DCP1A, COTL1, YRDC, ME2, SEPHS1, TBX6, TENM4, PRDX6, PLXNA2, ALDH18A1, MRM2, PAFAH1B3, GTF2A2, CSRP1, DOCK1, NCAN, PHF5A, RUVBL1, EIF4G1, SYNE2, STXBP6, NUDCD2, EIF3H, TUBB2B, LYPD4, IKZF1, TUBGCP6, RANBP3, FRMPD3, SMAD2, RASAL1, PSME4, OR4C15, DDA1, AIMP2, LIMK2, CCT7, ERRFI1, PGLYRP2, OR2B2, TG, DBNL, WDR20, P4HB, SCYL3, PARK7, NOM1, TBC1D1, MATN3, CCT2, IMPDH2, GLIPR1L1, SPO11, TRPM8, UBE2B, MEGF11, SLC66A2, CHMP5, DNAAF19, SALL1, TNIP1, QSOX2, MED25, POLA1, PLCB3, KCNAB2, USP4, PSMB8, TNPO2, PSMF1, OSGEP, RAPH1, RPS4X, WARS1, FKBP4, RSPO3, DGKE, ANP32B, RAC2, RS1, SLC38A2, NFATC2IP, ARF4, ADGRA2, QKI, WRNIP1, UBA6, CLASP2, GALNT16, ZC3HAV1, PTK2B, SELP, BCAS2, FAAP100, VPS13A, PAFAH1B2, PDIA3, IRF2BP1, PTPN11, SLC4A8, KRTAP9-2, CORO7, GMFG, RPS21, USH1G, ATG3, CAND1, GSDMA, CAP1, SASH3, NLRC5, CDK2, TIMP2, RAB3GAP1, DYNC1LI1, BAZ2B, ABHD12B, TMEM116, ZBED3, TUBA4A, HCN4, GRIN3A, UBE2S, RHOBTB1, KLC1, TMC8, CASR, GARRE1, NOSIP, AMMECR1, TRAPPC4, RB1, CCR4, CLEC10A, DDX19B, SUCLG1, TBC1D9, CSTF2, KNG1, UBE2L6, NUDC, MAD2L1BP, SNRPE, SLC27A5, C11orf68, APRT, HMCES, PPP5C, TNFAIP8, PRMT5, UFC1, EYS, GMPPA, NF1, MYRFL, HSPA4, RICTOR, MAP3K7CL, MTA1, SHCBP1L, SLC20A2, N4BP2, CIAO2A, BRF2, UGP2, ABHD17A, KIF13A, OGT, SACS, CBX3, FOXK1, KCNK1, TFDP1, VLDLR, LIN28B, MT1HL1, CXCL12, PKD1, ARF5, COL4A5, CASP2, HK2, RTTN, CHM, FTMT, MCAT, MAOA, OR9G4, WDR4, REN, EIF5A, SMG1, AARS1, SEC31A, CENPM, CELF4, PRKAA1, CHRNE, BZW1, PAPLN, MYO1G, METAP2, PABPC1, PSMC4, POLR2I, HMCN1, RMI2, ABCG1, MSTO1, EIF4A1, FLYWCH2, INSRR, ADCY6, CDC40, CNTNAP5, CMTM6, ZNF777, JAM2, DRG2, STRAP, PGM2, WAC, HDAC6, ANKRD40, EML5, CD55, LAMA5, FNDC7, SPATA12, ALDOA, KLHL5, ZMYM4, CD2BP2, FAT3, THSD7A, RPS6, DCTN4, PIN1, UGDH, ERBB4, ZNF470, EPRS1, RPS3, ATP7B, SCP2, KAT8, ASF1B, TENM2, SELENOS, TCOF1, DIAPH3, PKHD1, ITIH1, NCKIPSD, ITSN2, MUC5B, LARP1B, F7, PCMT1, MYO1B, HNRNPF, GRB2, VASP, PSMD2, PALB2, CSE1L, CEP192, CDK5RAP3, RNF115, JAG2, THOC6, THRA, LAMA2, BABAM1, SKIL, KLHDC1, KIF1B, GTPBP1, TNFRSF1B, PSMA4, PGK1, AKAP1, FBXW11, C8G, ASTN2, ERO1A, PSMB9, GP2, ACAA2, ADAMTSL3, TTC8, LCP1, NPHP3, NUBP2, LDLRAD4, PPP6C, NCKAP1L, VDAC2, SH3GL1, SV2C, RBBP7, MBOAT7, MRPL14, RPL23, TSLIG3B, ARCN1, RPS11, PAQR7, ELP2, MICALL1, IRF8, FBXO47, TRIM10, CNBP, CLIC4, DBNDD1, MYH8, ADAMTS13, PSMC6, RNF213, PASK, ZNF407, EIF3G, OXCT1, LARS1, REEP5, RBM12, ADAMTS18, CLSPN, TACC3, TTC1, CCAR2, ENPEP, GPR155, ACAT1, UBA3, TWF2, SUMF1, MEGF10, DARS1, SNX6, TRIP13, LTBP2, NIT2, GREB1L, BACH2, KRTAP5-10, CASP3, KLHL14, PGLS, CAPN1, ABI3BP, TMEM64, CRELD2, SRM, SMARCB1, OR5P2, CTPS1, ZGRF1, KPRP, CCNJL, SCAPER, DCAF6, KLK14, PLOD1, SMNDC1, FN3KRP, ERBB2, PRAMEF8, CCNA2, ADAP1, NR3C1, MAPKAPK3, BCAT1, TRIM67, DRP2, TPI1, CDCA4, PCNA, ACAT2, MEGF8, POLR2J, CRKL, TP63, LYPLA2, MAD2L1, PLAT, SNX19, RAD9A, BTN3A2, EEF1B2, NPM3, ACADS, FBXL7, MEP1B, LPXN, PDIA4, DMBT1, PDIA6, MTF2, SNRNP70, RRM2, CKMT2, SRARP, TMOD3, GTSF1, TBC1D14, MBNL1, ZAN, ADGRA1, GDI1, HUWE1, YWHAG, CDK5, CCT5, MRC1, IFT70A, ICOS, COG3, EPS15, ABCF3, HNRNPK, MACF1, TRIM47, PLXNB2, CS, RPS25, GPA33, NANS, SEPTIN6, RPAIN, ACAA1, TMEM185B, ANKRD13A, RPS5, E2F2, LRCH1, DNMT1, ATP13A4, NIPA1, RPL10L, KLF1, GREM2, LRRN3, PAPSS1, EIF6, CTRB1, MCMBP, ACKR3, LGR4, KIF26A, NOP56, CCDC25, BTBD8, CSK, IFT27, CMPK1, ZBTB21, PEX6, MUC5AC, PLPP1, PSMB2, SLC1A6, RPS8, EEF2, CNN2, GSTP1, DCUN1D1, COPS2, TOPBP1, SPPL2C, PIKFYVE, EIF2B2, UBE2G2, MICOS13, EHMT1, RUBCN, TUBB3, COA7, ACBD6, NT5DC1, CNOT4, ENO2, SMAP2, ABRACL, FNBP1, CLTC, GRM5, MCM6, TBCD, TRAP1, TM4SF20, GFPT1, PLIN3, NLRP9, CCDC66, PLEKHF2, IRX6, CHST1, LDHA, UBR5, RRM2B, ADA, KCNJ14, SYNCRIP, STK3, PSME1, TRIM45, NCAPD2, GALK2, MCM3, DPAGT1, FBXO30, PLEKHA2, SGTA, SFMBT2, IL17RD, RBAK, SKP1, MAP2K6, SLC38A12, DPYD, OLA1, TTC21A, RPL4, VWF, AQP11, LRP1, BNIP2, ATP1A3, EXOC2, SLC5A10, TRPC4, NCAPG, MAP1B, CIAO2B, CUL1, CCT4, COMMD7, EDRF1, TBC1D23, RRM1, LY6H, KLHL21, SLC12A2, PNLIPRP1, BIVM, CTBP1, MTHFD2, U2AF1, LPIN2, KIFC1, TUBG1, DEFB112, NOL8, MTMR1, SMPD4, GATD3, EIF2B1, MMS19, RNASEH2B, DNAJB6, GLTP, BUB3, RNF43, DPEP2, GRID1, LRRC58, NUDT4, CHD2, MSH6, GLRX5, ACADM, TBCE, GCAT, THSD7B, PSMA1, OR10G7, RACK1, MTMR12, CTSD, TRRAP, ADRA1B, LAMB1, GM2A, NUP98, STAT2, MRPS18C, KRTAP5-2, SAMD9L, MON1B, NBR1, PPP2R1B, ZFYVE26, DNAJC2, ATR, UCHL1, NEURL3, CCDC27, HSPA8, HOXD10, CAPN12, SPAG5, ADGRE1, G6PD, FLAD1, UNC79, ALG13, RTF2, SLC75A1, LDLR, COG6, TAF6, ARK2N, POLD2, WDR36, HERC1, SMO, SSB, VPS72, TMEM252, IL2RG, ZNF239, APEH, OSBPL10, ARL3, NLRC4, DENND3, ZNF790, CFAP70, ATP13A3, CD40, SLC1A1, HELT, ZNF248, NARF, EEF1G, CHEK1, CCM2, CHD3, ASAP1, RAD1, GCN1, ASNS, DDAH2, SNX22, NOTCH3, SMOX, PRSS36, TRIOBP, TLR3, METTL6, RNF4, GCDH, OTOG, TXLNA, MMS22L, PTGR2, TSEN15, ARHGAP4, OVOL1, TRAPPC1, STK32C, TCP1, CENPH, LYNX1, PMPCB, MBD2, TMED5, TSC2, BTK, NRDC, GTF2I, GPR160, CAPZB, SERPINB9, STK36, AGL, MALRD1, FAM194C, TYSND1, JMJD1C, CHRAC1, SRI, PHIP, LMCD1, CERS4, SENP1, DIAPH1, PPFIA2, UBE2D2, NHP2, KAT7, BOP1, GABRG1, RPLP0, CRTAP, KRT31, PHF7, ZNF532, STIP1, TUBA1C, EPB41L2, PFKL, ORC5, UBE2K, ZNF197, ZNF428, ETHE1, ESD, PRG2, CGA, GET4, IPO5, YWHAB, LTBP4, NFATC4, R3HDML, CSRP2, AGFG2, TXNDC12, UBA5, TMEM50A, HAT1, TRAPPC5, SCARB1, WWC2, ADAM23, KRTAP5-5, PRDX5, VARS1, ELOC, HPS3, SRP9, NSUN3, GJA10, LAMA4, TBC1D13, HGH1, PNO1, PPP1R3A, SVEP1, DYNLL1, SNRPA1, KLHL3, MTSS2, RELN, PTPN7, KIF26B, CPNE3, MC2R, DAW1, UBA1, RAB21, CILP, ZFPM2, FBXL20, TOP1, TMPRSS4, PLEK, RFPL1, WWOX, TRIP6, RNASEH2C, CD276, DNPEP, CCNB1, OPN1LW, HSPA9, GMPR, GLMN, ZNF646, LAMA1, STAT3, MYSM1, FAM217A, CSMD3, ZZZ3, NIPSNAP1, GSPT1, STK10, LRP2, ABCC9, POMP, MED26, SELENOP, ACTB, SLAMF9, FARSB, SPON2, THUMPD1, DUT, WDR6, SMARCC2, NIT1, ADK, TUBB6, PEF1, TSR1, LPP, RCC2, ZNF454, KLHL13, DCTPP1, GJB3, CFAP57, VPS13C, MAP2K7, TIGAR, JCHAIN, JARID2, TANC1, DHRS4L2, TRMT112, SFTPB, GMDS, ARL11, DYNC2I2, CCDC22, AKAP8L, IL12B, PLA2G7, HEATR5B, TRIM6, CORO1C, TRAF7, PFAS, OR4N4, ACTN3, NTMT1, DEPTOR, LRRC55, SYT4, INTS8, MMAB, BRSK2, RPS6KA3, NUP93, PAN3, CENPF, POLE3, QRSL1, TSN, PRR14, EIF2B3, COMMD5, UMOD, RAN, H3-3B, MBD1, ETFB, CPSF3, RPS2, HAPLN4, RPL27A, PIM2, TTN, PPP2R5D, TSEN54, SMAD7, COG4, ARHGDIB, BTAF1, RPL18A, RPRD1A, RNPEP, FASTKD2, H3-4, KBTBD4, MAT2B, CAT, NAA15, NCAPG2, TJP2, STK39, RCBTB2, IRF4, PCBP1, TNN, SCLY, DLG5, GAPDH, FCGBP, SENP6, TUBAL3, JADE3, TIMP1, RBP2, TUBB, MFAP2, FTL, IPO7, NCDN, ADAD2, MTRF1, SF3A3, AKR1B1, NSUN2, GART, HIC1, ZFYVE16, DAZAP1, DAPP1, CCT8, GPR132, PAN2, H2BC15, TFF3, SAGE1, MRPS11, GSTO1, CELSR1, MAP2K4, BLMH, ADGRF4, ABHD17C, GLRX, DCK, MARS2

Column: NIHMS539026-supplement-2.xls-combined_all-Unnamed_2
Caption: 550 of which were quantified for all the three LDEs (Supplementary Fig. 1 and **Supplementary Table 1**)
Genes (808): IMPDH2, MVD, NUDC, GSDMA, H3-3B, DFFA, GLRX, DCK, CTBP1, MDH2, JCHAIN, DLGAP5, CTBP2, CSK, ARPC1B, HSP90AB1, TKT, POTEE, VASP, EDC3, CTTN, EIF5A, FLAD1, RAP1GDS1, ANAPC7, CBR1, SMS, UBA6, RRM2, ADK, GLTP, COG3, ARF5, GLUL, RPS16, PBK, RPL10L, PSMA6, CCM2, HGH1, ERCC1, MYH9, DCTN4, PLK1, GTSF1, RPS6KA3, MCMBP, EPRS1, OGT, PSMB5, MCTS1, DECR1, TUBB4B, ESD, ACBD3, MRPS18C, IARS1, STK39, PSMB8, NHP2, CAPZB, PDCD2L, PFKM, TUBA4A, RARS1, OLA1, ABCF3, YWHAG, GMPR2, ADRM1, PITHD1, GCN1, ARK2N, ISG15, TK1, TIGAR, SEC16A, UGP2, CHD4, PFKFB2, GAPDH, ARMC6, LARP1, IL16, PSMD2, CMPK1, TUFM, IKZF3, EIF4ENIF1, CNN2, EIF4E, WDR4, GFPT1, ATP6V1A, FARSB, GCLM, GSTZ1, DDAH2, NAXE, HNRNPL, LAGE3, CCT4, CYTIP, SH3GL1, NUMA1, PRDX5, PYCR1, TPI1, PRDX6, PTPN7, REEP5, SMARCC2, ACAT2, POLE4, SNRPF, ILKAP, HMGCS1, RNF4, DSTN, PGM3, RPLP0, FADD, IFIT3, DPP9, MECR, RASAL1, UBR5, LMNA, HSDL2, CASP8, METAP1, SRI, PDSS1, PAFAH1B3, HSP90B1, PFN1, MAPK1, RAB3GAP1, RNF214, SKP1, ALDH7A1, TUBA1A, CSE1L, PRKAA1, NUP214, DCTD, PSMC4, PPM1G, AIMP2, ARF6, RB1, CLIC3, STAT2, TGM2, LSM6, MTRF1, NUP155, RTRAF, RPS25, TUBG1, HSPA4, GTF2I, PGD, PLS3, EXOSC3, RPS12, RANBP1, TTC1, EEF2, PRMT1, NUDCD1, ERC1, DNM2, ALDH2, CSNK2A2, MGMT, PSMF1, CSTF2, MTHFD2, RPL24, TSLIG2, THOC6, PTGES3, ARF1, BRAT1, PSME4, NIBAN1, PRKDC, RECQL, HDAC6, PABPC1, RHOA, MAT2A, CDK5RAP3, DDX39A, PRDX4, NUDCD2, FLNC, VDAC2, ALDOA, NFKB1, PLEC, UGDH, HNRNPH2, LRRC58, ACTMAP, RNH1, STK10, RPS3A, HK2, GSPT1, FBXO30, PPA1, PDIA4, RPL34, PML, AHNAK, PCBP2, PSME3, MRM2, POLR3E, UCHL1, TUBAL3, TMPO, CCAR2, CNN3, NAP1L1, DESI1, RPS8, RPS15A, NUTF2, PSMA1, CAPG, RPL23, LCP1, CNPY3, RPL18A, TRAPPC1, C11orf68, WDR77, CHMP5, PAFAH1B2, UBR7, PLEKHA2, GLOD4, CORO7, PDIA6, NEK7, CRKL, RACK1, ACAT1, RNASEH2B, PGLS, BABAM1, RRM2B, TRAPPC5, ERO1A, MACROD1, DDX19B, S100A3, LAMTOR5, AARSD1, MTHFD1L, COMT, GRHPR, PSMA4, ACAA2, HSPA8, FLNB, AK1, ARF4, LPP, KAT8, PYCR2, THUMPD1, PFKP, UQCRC1, SEC13, ATP5F1A, HSPA5, NIBAN2, CCT5, RAB21, IDE, LAP3, RPS21, MSH2, CAPNS1, GGA2, GMPPA, GMPPB, HNRNPK, TALDO1, RPUSD2, ATG3, ISCA2, TUBB, RPL27A, PCK2, CCT7, LGALS1, STIP1, MMS19, STRIP1, ESYT1, PSMD9, PDRG1, STAP1, RPP25L, NUDT4, EFHD2, YWHAB, BTF3, MAPKAPK3, ADA, TLN1, KCNAB2, CORO1C, GMFG, ANXA1, PGAM1, SRM, NDUFV2, CAD, MRPS11, MON1B, DAZAP1, IDH1, RTCA, RPS5, EPS8L2, DPYSL2, RAC1, FASN, PPP2R1B, PCNA, IGFBP7, GLRX5, HNRNPM, TXNDC17, TXN, MEPCE, ARL3, SDHAF3, PDLIM1, TBC1D4, SMG9, BIRC6, WDR1, EIF5B, SPR, AKR1C3, NFATC2IP, CCDC25, PSAT1, LDHB, PAXX, RAN, CPSF6, IFIT1, GANAB, LYPLA2, PTPN11, CENPM, SMARCB1, ELP2, PRDX1, HSD17B10, NIT2, UBE2L6, SMNDC1, CKMT2, ABRACL, ACADSB, MAP2K1, C3orf38, TUBA1C, HSPD1, CPOX, EIF4G1, ZC3HC1, UBE2S, NUBP1, SNU13, CENPH, PRRC2C, ADD1, MIF4GD, UBE2B, G6PD, KPNB1, MYL6B, SEC24A, CNBP, ACTB, NUP50, GSDMD, DNPEP, TYSND1, TENM2, GCDH, GRAP, AP3S2, GART, SP1, ANP32B, EEF1A1, ARAF, RPA2, CYRIB, TUBA1B, CDA, GSTM3, CASP2, CDKN3, GNAI2, TES, DYNC1LI1, ETS1, ACAA1, STRAP, SLC25A5, COPS2, HNRNPF, VBP1, RPS3, PCBP1, CCNB1, UBE2K, PALM2AKAP2, TRMT112, YWHAQ, SF3A3, CFL1, NFKBIE, NCAPG, PLEKHF2, ADSL, BCAT2, FOXRED1, TSLIG3A, CHEK1, NAA15, MSN, ZWINT, TRAP1, PDP1, DDA1, MCM6, PAICS, MAP2K2, CDK2, CAND1, TBCD, NPEPPS, ANAPC16, DRG2, NCAPH, RCC2, WDR45B, DNM1L, DEPTOR, VIM, MSTO1, TXNDC12, CCT8, QRSL1, EIF3B, HAT1, AJUBA, OSGEP, POLE3, GALK1, HNMT, MAP3K20, RBBP7, PITPNB, MID1IP1, CDK5, ALDH18A1, NONO, VCP, NTMT1, PQBP1, MIF, BZW1, FHL2, CHAC2, HNRNPU, MTHFD1, IRF4, PGK1, COMMD5, RAPH1, ANXA2, PEF1, RAC2, RAB14, AIP, HSPA9, PSMC5, TARS1, ECHS1, GAMT, DBNL, PRKAR2B, S100A11, STAT1, RAC3, EEF1G, FLYWCH2, TMOD3, MBD2, CCT2, RBPJ, NUBP2, RGCC, PPP2R1A, PFAS, TCP1, ZNRD2, RPL30, SEC24C, NIT1, AHSG, SPTBN2, UBA3, MAP2K4, TBCE, RFC3, UPP1, PSMC6, MMAB, CKB, CLNS1A, LPXN, CRLF3, DARS1, RPS28, LSM7, SFN, SMC2, MAP2K3, SNRPA1, ATP5PO, TSN, HK1, YWHAZ, ACTR3, RPAIN, ELOC, GSTP1, ETHE1, STAT3, PAPSS1, HCFC1, SH3BGRL3, MVB12A, PLEK, GMPS, LDHA, RANBP3, PPP6C, PSMD10, ZC3HAV1, RFTN1, NCAPD2, PPIA, OSBPL10, IAH1, DCTPP1, MAD2L1BP, ACTN4, TTLL12, MOB4, AKT1, RPRD1A, NARF, PHGDH, GLO1, MRPS18B, TXN2, UBAP2, EXOSC1, COASY, HPRT1, GRB2, NASP, PEPD, GSTO1, RPL18, IKZF1, BCAT1, UBA5, PPAT, MCAT, CLTC, NCK1, ARPC2, BUB3, DCP1A, MAPRE3, TSLIG3B, CLIC6, BLMH, AURKA, RPL3L, ATIC, CPSF3, ANXA7, CBX3, CAT, YWHAH, CAPN2, SQSTM1, DUSP12, DNMT1, PIN1, MAP2K6, MAPK9, SGTA, FNBP1, AUP1, NT5DC1, CS, UBE2L3, CUTA, GRSF1, NDRG1, RPS6, UBA1, PRMT5, PXN, EIF6, PFKL, UBE2D2, QKI, CCT6A, EIF2B4, LANCL2, DAPP1, ECHDC1, EIF3H, ASNS, INTS13, CIAO2B, GSTK1, MED25, PPME1, BCAS2, EZR, RRAGC, IPO5, PCMT1, STK24, P4HB, ANKRD13A, CHRAC1, HSP90AA1, EEF1A2, APEH, RPL28, ACLY, PKM, CKAP4, UCHL3, FOXK1, FN3KRP, ALDH9A1, BNIP2, PSMC2, ECI2, PPP5C, DCXR, MPP1, TRNT1, COTL1, RPL37, MAP4, MSRB2, PDIA3, LYRM7, NNMT, TYMS, H3C14, ZFTRAF1, DUT, MAP1B, XPO1, MCM3, RPS23, RTN4, COG4, RPS2, GCAT, RRM1, PLIN3, MTAP, PARK7, NUP133, LASP1, CAMK1D, RNLS, RBM12, SNRPE, EIF2B2, GET4, DCTN2, TSEN15, APRT, TBC1D13, RNF114, PSMB2, DNAJA1, ACBD6, RCSD1, WRNIP1, PSMG1, BIN3, SCLY, ELAC2, EIF4A1, VAPA, SASH3, RNASEH2C, H2BC15, POLD2, TSR2, S100A2, TBC1D23, KNSTRN, HEXIM1, HMGCL, SKP2, CARS1, CLIC4, NOSIP, SUCLG2, TSR1, GALK2, DAXX, SRP9, POLR2I, TBC1D1, NOP56, TXNDC5, RPS4X, PLAA, CSRP1, PTBP1, CASP3, HDHD5, PC, TIPRL, MAGED2, ABCE1, ILK, PDS5A, ENO2, PPP2R5D, RIT1, PRDX3, DLGAP4, TXLNA, HPCA, KPNA2, STUB1, RANGAP1, MICOS13, EIF2B1, CD79A, FLNA, TARDBP, DYNLL1, PCLAF, ITPA, NPM3, AKR1B1, TWF2, TUBB3, CPNE3, SYNCRIP, TPM4, EIF3D, ETFB, RFC2, PSMD7, S100A4, DLD, BAG3, PDCD6IP, CD2BP2, AHCYL1, RPS11, WAC, ME2, VARS1, RPL4, CEBPB, EEF1B2, CTSB, ANXA5, RASSF2, TRIM25, NHLRC2, TCOF1, BCL10, ACTN1

Column: NIHMS539026-supplement-6.xlsx-Sheet1-Unnamed_2
Caption: our competitive isoTOP-ABPP experiments that possess cysteines inhibited by HNE, albeit with lower potencies (**Supplementary Table 5**)
Genes (41): GSK3B, MAP3K20, GSTK1, MAP2K6, MAP2K2, AKT1, SF3B5, AK1, CASK, NEK7, SNRPA1, SPR, DCK, PBK, RRAGC, BMP2K, MAPK9, ILK, SLK, SMNDC1, HK1, TK1, PFKP, STK24, MAP2K4, CDK5, ADK, LMNA, PRKAA1, PRKDC, GALK1, PGAM1, CDK2, PGK1, MAPKAPK3, ALDH18A1, FN3KRP, PFKM, PFKL, RPS6KA3, CSNK2A2

Column: NIHMS539026-supplement-4.xls-all_ratios-Unnamed_3
Caption: IA-labeling profile of each reaction was quantitatively compared to a DMSO-control sample by isoTOP-ABPP. (**Supplementary Table 3**)
Genes (703): ARL3, CAPN2, RARS1, MTM1, RPL18A, INTS13, AUP1, CAPZB, FN3KRP, PKM, TRIM25, GFPT1, ENO2, EEF2, SMC2, CCT4, CLIC4, TUBB2A, HDHD5, CCT6A, FHL2, CASP7, SMNDC1, RPS6KA3, P4HA1, PRDX5, TRAP1, TPP2, ACLY, ALDH7A1, KCTD5, PYCR1, AARS1, ARF1, SNRPE, RAP1GDS1, NONO, GMDS, ACOT9, COPS7A, MACROD1, TBC1D23, MECR, IDH1, PPP2R5D, NEDD4L, RANBP1, GBE1, ASPSCR1, USP5, RTCB, JUN, NT5DC1, PSMB5, ANXA1, CAPG, RTN4, LYPLA2, AJUBA, GLOD4, CPNE3, RPS8, DYNC1H1, UBE2L3, MAT2B, TACO1, COPS2, COG3, PSMD2, MIF, RPS3A, TMOD3, NOP58, MAP1S, BTF3, CBX3, BABAM1, ARF6, SHMT2, UBE2L6, ILF2, PRMT1, IQGAP1, CCT7, S100A4, ARF5, H3C14, IFIT3, BAG3, DLGAP5, UBE2S, PIK3C2G, RPL9, PYGB, UCHL3, DAZAP1, UBA5, PDLIM5, SEPTIN7, NDRG3, RHOA, PCBP3, SEC13, ETFB, PCID2, MCM6, NPM3, TBC1D13, CTSD, ZNRD2, SF3A3, ANXA2, RPL15, CCT5, PPME1, TCP1, IGFBP7, CSRP1, PMPCB, MYH9, MYL6B, MMS19, PGM3, PFKP, DDX39A, ACTR1A, PSMD3, EDC3, EEF1G, SDSL, PURB, CAPNS1, TUBB6, RPL24, MCCC1, MYL9, CRLF3, SMS, PRDX2, DUSP23, FLNC, RPL18, EIF4G1, OXCT1, BRAT1, LIMD1, GET4, RPS23, TXNRD1, TSLIG3A, NFKB1, RPS16, SRM, DIAPH1, RPA3, GSTM1, RTRAF, PPP2R1A, ABCE1, P4HA2, NNMT, HNRNPU, YWHAB, PRDX4, EEF1B2, COMMD5, RPL27A, WDR1, UBA1, LTA4H, AHCY, GNAI2, TXNDC17, IARS1, EXOSC3, PTGR2, NDRG1, ACAT1, RPLP0, STN1, PQBP1, VBP1, FASN, DARS1, APEH, PLIN3, MVB12A, SRI, ACTB, MAP3K20, NEK9, CCN1, PSMC6, FHL1, PGD, FNBP1L, DGLUCY, NSUN2, CLTC, NTMT1, FAM120C, ACAT2, TRIP6, PPP6C, MDH2, PRKCI, ARPC1B, RPN1, NAMPT, ANKRD40, ETHE1, PYGL, PPP6R1, H3-3B, KDELR2, GATD3, GLUD1, LDHB, DYNLL1, PSME1, ADSL, TP53, PSMF1, PGK1, PYCR3, SNU13, PPIAL4A, GMPPA, KPNA2, S100A11, ALDH2, GALK1, HSP90AB1, RAC2, HPCA, ATP5F1A, IL12RB1, CAD, CWF19L1, RACK1, PDIA6, ACO2, NUDT4, SHMT1, IMPDH2, PYCR2, POP1, PSMG1, SNRPF, PEF1, LPP, HSPD1, TAPBP, DPYSL2, CDC42BPA, THOC6, CNN3, STRIP1, GMPR, PSMC4, ANXA5, COPE, ALDH18A1, RPS3, HSDL2, MCMBP, CTBP2, GSTP1, CNPY3, UPP1, NUDC, NMT2, ALDH9A1, CDC14A, HDAC6, CKB, PSME4, PSMB8, FKBP1A, HSP90AA1, PSMB2, ENC1, MCM3, TUBB4B, NAA15, ANXA3, VARS1, EHD1, HEXIM1, YWHAG, ACTN4, PTGES3, THUMPD1, ACTR3, PTGES, GSTK1, ATP5F1C, QKI, VCP, TAF4, TUBA1A, PCK2, DARS2, PPIA, CAP2, PRKDC, EXOSC5, FLNB, GSTZ1, NUTF2, ATP6V1A, TXN, BSCL2, PCBP2, FLNA, TES, DUSP12, GAMT, HGH1, PCNA, PHAX, UGP2, PSMD14, GTF2A2, SCRN1, G6PD, OPTN, MSN, DNM1L, UPF1, SART1, GLRX5, RAPH1, PC, ZC3HC1, OGDH, TBCD, ME2, RPL10L, APIP, MAPK9, PSAT1, ZNHIT6, NUDCD2, DERA, PSMD8, NCAPH, ACOT2, TSGA13, L3HYPDH, CNN2, GALE, CUL4A, EPRS1, PSMD7, NCBP1, MPG, DCTN2, PPA1, GMPPB, WRNIP1, GSTM3, HSPA4, CIAO2B, CSE1L, YWHAQ, AKT1, PAPSS2, PGPEP1, RPS2, YWHAH, LYPLAL1, CBR1, PURA, RPL30, SMG9, RPS21, NEDD1, CRBN, TRAPPC5, GCLM, CAND1, PFN1, PRDX1, FAM120A, IAH1, GRHPR, PNPO, HK2, ANLN, ARF3, IL18, PDCD6IP, PTPN1, PCBP1, PRDX3, NIBAN2, PEBP1, NAP1L1, RCC2, NIT2, ARK2N, HSD17B10, DYNLT3, TGM2, PLS3, CASK, RPL34, C11orf68, UBR7, GMPR2, LRPPRC, ISG15, HS1BP3, CSTF2, NCAPD2, ATP6V1G2, CTTN, EIF3E, CDC42BPB, PBK, ACAA2, PSMD9, TKT, SEPTIN10, RPS4X, EPS8L2, PFKL, PDHA1, DOCK7, P4HB, CTBP1, BLMH, TSLIG3B, NASP, RRAGC, GPI, STAT1, PAFAH1B1, AHSG, STRAP, NUMA1, EIF4A2, RANGAP1, MOB4, PDIA4, DCK, SEC24C, PXN, SNRPA1, NCK1, RPS12, UBA6, KPNB1, ARPC2, ADK, COMT, ESD, EHD2, ATP6V1B2, UBE2D2, IARS2, SPR, CUTA, CTSB, TUBA4A, SRP9, RBPJ, MAPRE3, PSMC1, PEPD, GMPS, CFL1, TPI1, PAFAH1B3, MRPL44, HSPA9, GLRX, PSMC5, ITPA, HNRNPK, TUBA1C, EHD4, EXOSC1, NUDCD1, DCTD, SPTBN1, BCAR3, ERO1A, CALR, ZNF185, HCFC1, CLTCL1, YWHAZ, LIMCH1, RPL11, RAN, TLN1, NUP214, EIF4A1, DNM2, SND1, STK24, ACAA1, GRPEL1, PDLIM1, EZR, DGUOK, DSTN, RUVBL1, PARK7, ATIC, RAC3, ABCF3, RBBP7, TIPRL, TMPO, GLUL, OAT, GCLC, SUCLG2, EIF5A, MEPCE, LAP3, STK39, PSMA7, FH, SFN, TIMP1, TSLIG2, CORO1C, SDF2L1, STIP1, VAPA, VPS28, REEP5, ADD1, AK1, AIP, POLD2, CEBPB, CST3, PRKAB1, HTATIP2, TRMT112, MAP2K2, OSTC, GOT2, TARS1, TPM4, SYNCRIP, NPEPPS, GCN1, PDIA3, PSMD1, BZW1, PRKAR1A, RPL23, ILK, ALDH6A1, ADH5, LASP1, PAICS, CPOX, GSDMD, TARDBP, ACADSB, DECR1, ELAC2, PABPC1, HDLBP, WDR45B, TSN, LANCL2, PSMA4, SCLY, DPP9, CS, XPO1, CCT3, LONP1, DRG2, GAPDH, PSMC2, RPS5, FADD, UBR2, RNH1, HSPA8, NUDT16L1, PPA2, GSTO1, CASP6, EIF3D, PAWR, LDHA, MAP4, CPSF6, SQSTM1, TPR, SEPTIN11, HADHB, SCP2, TBCE, ARF4, DNPEP, UGDH, ACTN1, HPRT1, PLEC, DECR2, STRN, ALDOA, DLD, TK1, ACTR10, PITRM1, RNPEP, AHNAK, METAP1, PLAA, SLC25A5, ECI2, MRPS18C, AKR1B1, DDA1, RNF214, ANXA7, LMNA, TUFM, SUCLG1, TXN2, PPM1B, ANXA6, OSGEP, GNE, DDAH2, VIM, MAP2K4, SMARCC2, POLR2A, AIMP2, RPL3L, APEX1, OLA1, ALAD, DLGAP4, PRMT5, GSR, HNRNPH3, RPS6, AASS, TCOF1, SAMHD1, MRPL37, PIN1, ARPC3, AMPD2, PSMB9, PGLS, MTHFD1, RPS11, DNAJA1, CCT8, MTHFD1L, RPL4, PFAS, HNRNPM, PTGR1, MAT2A, EEF1A1, TNS3, ACADS, ECHS1, AKR1C3, ANKHD1-EIF4EBP3, IDH2, PSMD11, DDX19B, SUCLA2, TWF2, MAVS, OGT, SEPTIN9, DYNC1LI1, CYRIB, NEK7, SPTBN2, NDUFV2, SP1, BCAT2, PTPN11, CCT2, EEF1A2, FARSB, PAXX, PAFAH1B2, UBASH3B, HSP90B1, NHLRC2, PCMT1, GANAB, NUP155

Column: NIHMS539026-supplement-4.xls-ic50-Unnamed_3
Caption: IA-labeling profile of each reaction was quantitatively compared to a DMSO-control sample by isoTOP-ABPP. (**Supplementary Table 3**)
Genes (451): RPS3, PGM3, GAMT, AKR1C3, TRAP1, PTGR1, RRAGC, COMT, TARS1, ARF6, NTMT1, KPNB1, HSPA8, PSMD8, RPS4X, PAICS, PSME4, RPS6, H3C14, ACTR10, PPIAL4A, GALK1, HSP90AB1, CTBP2, FASN, CPSF6, GOT2, UBE2D2, STAT1, PDIA4, PIN1, MYL6B, ACAT2, OLA1, SYNCRIP, EEF2, ALDOA, RAC3, NT5DC1, NAP1L1, SMC2, SQSTM1, PDHA1, PCNA, P4HB, NHLRC2, PYGB, TKT, FLNA, RPS5, ACADSB, TUFM, SUCLG1, FN3KRP, LIMCH1, ALDH2, PFN1, RTN4, ACAA1, DCTN2, HCFC1, LASP1, DARS2, RPN1, CAPZB, EEF1G, TPP2, PYCR2, SLC25A5, GNE, H3-3B, PTPN11, PRMT1, LMNA, UBR7, PFAS, MTHFD1L, LAP3, MTHFD1, PPME1, HSD17B10, EEF1A2, RPL34, HTATIP2, HSPA9, CBX3, RPS6KA3, PSMB8, PKM, RTRAF, AARS1, DDA1, YWHAZ, BCAT2, PDIA3, CASK, MOB4, SFN, LRPPRC, UGDH, OGDH, SRM, STRAP, ACOT9, NUDCD2, RPL10L, BZW1, PTGES3, NIBAN2, CLIC4, TSN, UBA5, UPP1, G6PD, VPS28, TMOD3, HSP90B1, ACO2, RPL23, PFKP, PQBP1, CFL1, HSP90AA1, PCBP2, PCBP3, RHOA, ALDH6A1, NMT2, APIP, FAM120A, CCT7, SCRN1, SCP2, CNN3, PXN, MMS19, GMPR, METAP1, TIPRL, HPRT1, DSTN, STK39, PEBP1, SDF2L1, CTBP1, BAG3, RPS2, CS, MACROD1, SND1, COG3, HDHD5, NCBP1, RPS11, MAT2A, ANXA5, HSPD1, CCT6A, GAPDH, ETFB, ILK, TBC1D23, ARPC1B, CALR, RAC2, COPS7A, CSE1L, ALDH7A1, PSMA4, HS1BP3, MAPK9, GRPEL1, NIT2, VARS1, ARF1, SEC13, VBP1, RTCB, CLTC, MCM6, PITRM1, EPRS1, ECHS1, RPL18, CIAO2B, SP1, OSGEP, EIF4G1, ANXA1, CTSD, OAT, ARL3, TP53, RAN, RANBP1, LDHB, DLD, PSMB5, VCP, DDX39A, ERO1A, ACTN1, RNPEP, ARPC3, PSMB2, RPL4, CCT5, ANXA3, RBPJ, RPS21, PCK2, PRDX1, TUBA4A, CSTF2, SNRPA1, PEPD, CORO1C, RARS1, TPM4, NAA15, C11orf68, PPA2, LANCL2, RPS23, BLMH, FLNC, GCN1, LYPLA2, DYNC1H1, GSTZ1, UGP2, TUBA1A, EIF4A1, SNRPE, GALE, SEPTIN9, ACTB, TSLIG3B, DNM2, SHMT2, MYH9, GSTM3, FAM120C, ACTR3, DLGAP4, MAP4, UCHL3, RPS16, UBA1, CCT8, HNRNPK, NFKB1, GSR, DNM1L, NPM3, ACADS, GMPR2, ARF4, LPP, ADK, PCMT1, GLOD4, XPO1, EIF5A, PAPSS2, PDIA6, MECR, GSTM1, CPOX, ADD1, PFKL, RCC2, PYCR1, CKB, EXOSC1, PRDX3, TPR, CCT2, GSTO1, CUL4A, SNU13, SUCLG2, RPLP0, RAP1GDS1, TCP1, YWHAG, TXNDC17, TUBB4B, OXCT1, PSMD1, STIP1, ADH5, PBK, MIF, SMS, HSDL2, LDHA, RPL11, GLRX, SEPTIN7, ANXA6, PSMC2, AKT1, ECI2, SEPTIN11, PPP6C, NUDC, PRDX5, NASP, PLAA, MCMBP, HPCA, USP5, PPP2R1A, CPNE3, PCBP1, CWF19L1, ACTN4, DPYSL2, UBASH3B, HEXIM1, PPP6R1, RPS12, ACTR1A, TXN, DUSP12, DDX19B, GMPPB, YWHAQ, PLS3, SRP9, ESD, IARS1, OPTN, CAPN2, PSMD7, ALDH9A1, DRG2, RNH1, PAWR, YWHAB, ZNRD2, CTSB, ATP6V1A, IAH1, IARS2, MAP1S, HDAC6, ABCE1, SMARCC2, TBCD, TNS3, TPI1, GMPPA, CAD, TBCE, FKBP1A, LYPLAL1, FHL2, NCAPD2, RACK1, MAT2B, NSUN2, RPS3A, NONO, TUBA1C, GMPS, ABCF3, EHD1, ANXA2, PSMC4, PDLIM1, CAPNS1, IDH2, GANAB, STK24, GSDMD, GLRX5, LONP1, MAP3K20, DDAH2, DARS1, NUMA1, IGFBP7, TES, CNN2, MAP2K2, RPS8, PGLS, CAPG, ENO2, PSMG1, PGD, AHCY, NUDCD1, ACOT2, RPL30, PRMT5, NUP214, TWF2, CTTN, PSMC6, PAFAH1B2, COPS2, KPNA2, EEF1A1, ACLY, SPR, CCT4, EEF1B2, PHAX, PGK1, RPL9, PC, UBA6, ACAT1, PSMD2, MDH2, ME2, HNRNPU, FLNB, ITPA, CBR1, PSMD14, TGM2, TRIM25, CSRP1, EIF3E, NDRG1, AHNAK, MCM3, ACAA2, ELAC2, NNMT, TBC1D13, IQGAP1, PSMD11, PTGES, ATP6V1B2, ARPC2, GSTP1, TRAPPC5, HSPA4, EPS8L2, NPEPPS, WRNIP1, S100A11, VIM, AKR1B1, IMPDH2, WDR1
